Source: Rummagene, which extracts columns of genes from supplementary tables. Genes are given as human symbols even where the study used another organism, and not in the table's order.

Genes (235): PRKAG3 ZDHHC2 SPAM1 PTPN3 ADCY8 SMTN TMOD1 RNF40 CFAP95 VCPKMT H2AC6 RAB23 SMIM8 FAM120C ACVR1 MAPK6 SGCB RAPH1 SLC24A3 SELL MYH1 HMGB2 SOS2 IDI2 CXCL2 PDZRN3 CAPS HCRT IRF2BP2 EIF4G3 GEMIN7 ENAH RIMKLA SMTNL2 MIB2 NCAM1 ZBED8L HAUS6 CDKN1C ENTPD3 PMEPA1 ZKSCAN3 TPD52L1 ZNF793 TTC28 IL17D ADPRHL1 PAPPA CA12 PAM PPP3R1 LRRC71 B3GALT6 KDELR2 RC3H1 TNNI2 PEF1 KLHL3 IFIH1 MRGPRX2 TAPBPL SLC16A10 IFT57 G0S2 LRRFIP2 ATOH1 ST6GAL1 HBD HIBCH SYNC GPD1 LMBR1 BRMS1 LRRC27 SGK1 ING2 TMEM209 TCIRG1 MTMR11 MSS51 TBCD LPL GLG1 TPM1 MYBPC2 CD52 WRN VN1R5 TNNT3 PDLIM1 ZCCHC12 LRRK2 LIMCH1 IRX3 GPD2 SMIM11 NPLOC4 RSPO3 AMPD3 CNTRL TPSG1 ZNF138 OSBPL7 MYH4 KRABD1 GRB14 SLC29A1 HOMER1 LONRF2 SGF29 ALDH7A1 RBM3 MRTFA ZNF354A MYLK3 CCL7 FGF17 SIRT5 PDLIM7 CCDC69 TAF13 ARPC2 TMEM182 NMRK2 FRZB ZNF385B PIK3C2B ASB16 AHCYL1 UTP4 HSPB6 EPB41L4A GAPDHS TECRL HAS2 DDIT4L NBEAL2 SCARB1 NPAS2 LDHB RNF150 NFIL3 BTBD9 MRPL41 SMCO1 PPM1B PPP1R16A MYO15B ZNF610 OAT PPIB SLC41A1 PLAC8L1 MSL3 UCKL1 UHMK1 TUBB3 KCNH7 OR2W1 VSIG1 RNF13 CGAS TG ETV4 MAFF DEFA4 RPP40 AK1 XPO4 PNMA1 SPARC CAMSAP2 CHUK DCXR IL2RA LOC728392 CAMKK2 CIB2 GSTO1 LMO2 PDPK1 RAB40C HIPK1 SHROOM2 BCL2L14 RSBN1L GAREM1 FBXO39 SHISA2 ATP2A1 KCNQ5 FRMD6 ARK2N HPS4 NANOS1 SLC49A3 B3GNT5 CEP162 KIAA0825 MLF1 ALDH6A1 ADAM11 RASSF3 USP21 RELL1 ZNF652 ZNF248 GPC3 ANKRD33B GUK1 CDX2 NEMP1 CYP3A43 RHOBTB1 OTOR CPED1 CMTM6 RABGGTA ST3GAL2 TAL1 TTC7B JUP ANKRD23 ACY3 CYB561 PRR22 PLEKHA6 SENP1 NDRG2 TRIM2 ALPK2 OIP5 ADAM22 RABEP1 MAP7D1
Column: 2613091.f2.xlsx-de_gene_df-name
Caption: Table S1: the selected 264 differentially expressed genes (DEGs) in GSE6798 dataset  Click here for additional data file

Paper: PMC7455828
